Source: Rummagene, which extracts columns of genes from supplementary tables. Genes are given as human symbols even where the study used another organism, and not in the table's order.

Genes (1977): LMO2, RXRB, GOLGA7, YTHDC2, CAP1, PHF12, ACOT9, UBXN4, RIC8A, EVI2A, MPRIP, SEC13, SMG7, UBA7, RHOT1, ZNF146, TMEM219, COLGALT1, INO80D, CTSS, ARHGEF7, BRD9, PITPNA, RNF31, MRPS15, HIGD1A, SF1, FKBP2, SHANK3, IKZF5, ACIN1, PARP6, RAI1, BRD1, MYL12B, TAB3, MTA1, FOXJ3, WDTC1, EXOSC10, TAF1C, DIS3L2, PPP6R2, CPSF1, NPHP4, MCMBP, PABPC4, ATL3, BAZ2A, AKT1S1, SGSM2, NSMCE2, CRTC3, PLXNB2, GMFG, PRKRIP1, MZT2B, SF3B5, RCOR3, FOXJ2, TMUB2, KDM4B, PLD2, DPP9, SERP1, MKNK2, TIMM13, SF3B1, ZCRB1, CEP95, UQCC1, CNPPD1, STRN4, BMF, ZSWIM8, NELFCD, ATG4D, C5orf24, NCSTN, DYNLL2, IK, ST6GALNAC6, TRIM44, MSI2, ZNF335, TELO2, EHMT1, HNRNPA2B1, GRIPAP1, BOLA2, PSMD8, PAM16, MYL6, TAF6, PDAP1, GMEB2, RPL22, ARPC4, RAD21, WDR45, NUDT14, PMPCA, FBXO41, MRPL34, TMEM147, NDUFB11, FTL, RNF13, ITM2B, TBC1D9B, MADD, EDC4, RPAIN, TOMM7, CDK10, SMARCD1, EAPP, COL5A1, MGST2, FASTKD4, GTF3C2, IFT52, DPF2, RAB11A, PFN1, GSAP, ZNF85, RAB24, SRSF11, CAPN1, BRD2, CLUH, DVL2, PLCB2, NDUFA12, BCL2L2, MTDH, NLRP2, UNC13D, ASXL1, RPS27A, PRKACA, NDUFA10, DRG1, TMEM222, VNN2, ZCCHC7, ETFA, DNMT1, ABCD4, NPLOC4, NFATC2IP, URI1, SNRNP200, RNF2, MIEN1, TTC13, NPIPB4, PLEKHM2, ZNF22, MRPL47, RUNX3, ATMIN, ATG16L1, KLF3, RPA3, PYGO2, VAMP1, CNOT3, REXO1, PPIB, AMPD2, NCAPH2, AKR7A2, CAMK1D, CYTH2, CENPT, EML3, CPSF7, LINGO3, ADCY6, TRAPPC10, PNKD, WDR6, C12orf57, ACTN4, OSBPL7, ZBTB5, TRIM28, SPEN, DHRS4L2, HIGD2A, TMEM60, SLAIN2, HIC2, C1orf54, CAMKK1, DHRS7, RANBP10, CLSTN1, ZNF783, ILKAP, ENTPD6, PACS2, CLK4, RNPC3, TAOK2, ZNF10, SF3A1, RILPL2, EPS15L1, EWSR1, TP53INP2, RAVER1, MFSD12, LSM5, ZNF91, KLHL3, EMC4, SLC25A36, NUP214, SZT2, GPX7, FLII, SNRPC, AP3S1, NDUFB4, CDK5RAP3, TUBGCP2, C1QBP, DDX39A, DPM3, TBC1D10B, RANBP3, SCP2, PSMG3, PPOX, HCFC1, ZC3H7A, APBA3, C2CD3, RAB14, SHKBP1, PSMB6, MRPL11, FADS3, ANKMY1, XPO6, NPRL2, DCUN1D2, MAN1B1, PABPN1, NEIL1, EME2, SVIP, ALDH16A1, DOK3, PIGL, ZNF148, LPCAT3, ATF7, YLPM1, KCTD2, TNPO2, ABCB8, PSMD2, ERP27, ZNF212, ATP6V1G1, SLC44A2, ARHGEF1, UBAP1L, ZNF511, UHRF2, IFITM2, MAML1, TMC8, XTBD1, CD22, NAA40, NDUFB5, AKT2, SUN2, TMED10, FBRSL1, VNN1, SIK3, CSNK1D, MBTPS1, SDR39U1, PHYKPL, COPRS, DHPS, AMT, PASK, CRADD, C1orf162, BRD4, GPR160, ELP3, CMTM2, MICAL1, CLCN7, EID1, BOLA1, ENSA, BLOC1S1, SEC61G, ATG9A, MED24, ZFP36L2, HSPA8, PSMB2, KDM5C, SMPD4, ARID1B, NPM3, TAF12, L3HYPDH, MSL3, DHRS4, POLR3E, COX7A2L, TAB1, DFFA, CYTH3, NIFK, ZNF251, LRRC37B, MED15, FBXW8, FKBP11, FOXP4, NCAPD3, TSSK4, COX17, TMC6, TRA2A, CARS2, BCL2L13, TMEM69, CLSTN3, FLCN, TYK2, MON1B, CDCA3, IQGAP3, TBC1D10C, MNT, METTL3, DUS3L, SH2D3C, ASF1A, NEDD4, GNG5, NUP35, DIAPH1, PKD1, PHF1, IFT122, BSDC1, CD46, CSNK1E, PNISR, ZNF266, GIGYF1, SDHD, CBFA2T3, CYB561A3, FIBP, KHNYN, DLL1, CLPTM1, GDI1, MAP7D1, MRPL21, FURIN, DDX5, LIPA, POLRMT, MRPL33, DMTF1, MAP2K7, WHR1, CHCHD1, UBA52, PHF8, IRF9, CETN2, PPP2R3B, PNN, IMPA2, RAD9A, GAK, RBM19, MAEA, SPG7, TAGLN, PRPF19, PROSER1, MAGEF1, RHNO1, CINP, NAV1, RNPEPL1, HAUS1, HNRNPA3, ESF1, NDUFB2, CTC1, HADHB, SLC35E2B, FBRS, SREBF1, AAMDC, DIDO1, OMA1, SRP14, PI4KA, CIAO1, USP20, COMMD1, GRAMD1A, ELOF1, NEDD8, SRRM1, RPN1, FAM91A1, TDRD3, HINT1, SYMPK, ABCA7, MAP4K2, SRCAP, GATAD2B, SERPINB1, TSPAN17, MYO18A, DDX39B, PGF, PLGRKT, SPCS1, KLC2, SMIM5, LSM4, AP2A2, TPI1, PSMC3, NUP85, GNG7, THYN1, AFMID, EP400, DGCR8, TOP3B, WWP2, HIF1AN, PDHX, XRCC5, AP3D1, SETD1B, ARVCF, ERP29, SPAG7, OSBPL3, MYBBP1A, CAMTA2, TRIM56, EIF4A1, MAP3K12, SMIM20, E4F1, NMRAL1, APIP, SKA2, STIM1, SYNGAP1, CKLF, SECISBP2, AKIP1, F11R, ANKRD52, POLDIP3, RABL2B, COX7B, HTT, TTC21A, TRIM11, PFAS, GTPBP2, FHOD1, ATXN2L, FAF1, MAFG, TCEAL4, PRADC1, UQCR10, BTN3A1, ZBTB40, WDR90, CBLB, UCKL1, TMEM33, PGAM5, HCST, SPON2, SLC4A2, SNX3, MAP3K3, KDM6B, CMPK1, NDUFA6, ABL1, PRKD2, SKI, SNUPN, CAPS, TACC3, SYVN1, SIPA1L3, PSMD4, COQ2, RBM33, ATP11A, BATF, PTBP3, PATL1, MAST2, POM121, KDM2A, CLNS1A, ACAD8, ZNF276, WASF2, CAPN10, IFFO1, BET1L, AP2A1, SNRPA, TARDBP, NELFE, S100A11, UBL5, ATIC, SRP68, LYAR, PYCARD, COX5A, PDPR, ADCY7, SAP30BP, B4GALT5, RAB3D, SLC39A13, ZHX1, FAM168B, ABRACL, PPIL2, REPIN1, PSMB7, ANAPC16, SGSM3, MTMR3, CHCHD5, LYPLA1, MECP2, SCAND1, L3MBTL1, NEURL4, LAMTOR2, ZC3H7B, PPIA, CCDC78, HSPE1, CBX7, PRPF38B, MUS81, KIF21B, DROSHA, THOP1, MYSM1, CITED4, FANCA, POLE4, ELMO2, DYNLL1, COX7C, HIP1R, PFDN1, RHOT2, ENOSF1, SUMO1, ARHGAP12, UBP1, SEMA6C, THOC7, HAUS5, TMEM59, TUBGCP3, EIF4EBP1, RAB11B, LSS, STARD9, SH2B1, MBD2, LTBP3, NDUFB3, CDC37, ZZEF1, COX6C, GFOD1, SLC25A29, STX8, KLF13, NDUFB6, GNS, GOLGA2, RNASEH2B, SIPA1, FRG1, TMED4, TPT1, RAB3B, SRRT, CC2D1A, HNRNPH3, NR2C1, ZNF12, BAP1, PLEKHG2, SLC25A14, JAGN1, DDX47, RAPGEF1, TMEM123, CHERP, BID, SLC39A14, MRPS35, UBQLN4, LUC7L, EDF1, SSR3, TBC1D17, GDI2, PANK4, PRDM2, SLC23A2, HNRNPH1, DCAF15, MYO9B, PRDM4, SAP18, NCOA6, KRAS, CCDC9, MTHFR, CIZ1, KDM2B, GBF1, TNRC18, EMC7, PRPF39, ARAP1, PPA2, CCNL2, POLR2I, SAMD4B, EBPL, QSOX2, PTK2B, TRMT112, VPS72, CDK16, CFL1, SLFN13, COX7A2, ANKS1A, NPRL3, DUS1L, FGD3, RNF113A, MRPS12, RANGAP1, PLAGL2, SWI5, CCDC82, BIN3, THBS3, PKN1, GGA1, MRPL51, COASY, EDEM2, STK35, POLR2A, CASP4, GORASP1, POLM, MRPS16, PIGK, PPT1, SNX29, NSMCE1, UFC1, GPCPD1, CROCC, TCIRG1, SNAPC4, SLC7A6, SGSH, RNF123, NPEPPS, TESK1, PPP1R11, MRPS9, SUN1, ELF4, UNK, FUS, ENTPD4, PLEKHG1, LDHA, INPP5D, PET100, TRPC4AP, MRPS10, PRG3, GADD45GIP1, ZNF862, DOCK9, COXFA4, TSC1, TMX1, PAK1IP1, ITPR3, RAP2B, PGK1, TMEM179B, C14orf119, RNF181, SERF2, KCTD13, SBF1, MTCL2, USP36, ACSF3, DGUOK, SEC16A, STK10, PSMB8, MYO15B, CHD2, CNOT7, NDUFA3, USB1, PI4KB, RASAL3, USP42, DDX17, VAMP2, CAPZA2, ZNF83, VAV2, PHF2, PATZ1, GMPR2, SDHB, CCAR2, PPP1R12C, ENGASE, MRPS18C, INPPL1, ZNF592, DDX51, ACO2, ATXN7L3, CASZ1, ARHGAP33, SCNM1, SETD5, CIC, CCDC50, BTF3, MAVS, CDK5RAP2, SAFB2, CFDP1, PGS1, PNPLA2, POMP, ACAA1, STK11IP, WDR62, MTMR1, C2orf76, MARK2, DLST, STK36, NOL8, FBXO44, U2AF1, RRP36, PACSIN2, SFR1, CHCHD3, RBX1, MIB2, CDK11B, LONP1, PTPN11, PML, FEM1C, GRB7, ZMIZ1, TRRAP, STK25, RPRD1B, CARNS1, MAN2A2, DDX56, BCL9L, MAPK8IP3, GPS2, SLC7A5, UBE2V2, ST3GAL1, PRDX5, NAGK, PMF1, SLC41A3, ZNF333, CHD3, TXNDC9, GLUD1, KLC4, DNAJC19, ARL2, PRRC2A, S100A4, NBN, ATXN7, NFRKB, WSB1, TMEM14C, DDX54, TMSB10, ZDHHC2, PFDN4, ROMO1, PSMG1, KLF16, LILRB1, ZNF736, ZDHHC8, PHKA2, MAN2B2, LDB1, EAF2, CYTH1, ZNF331, SMG1, RNF40, EGLN2, VPS25, MED23, STYX, MANF, EXOSC1, ZCCHC14, PHAX, SAFB, ZNF514, RBM10, VMA21, FCRL2, DGKA, STARD7, TALDO1, PXN, AGAP6, MAPK11, IRAK1, HSPA4, CDK5RAP1, NDUFB7, POLR3GL, NCOA5, ZSCAN18, ARGLU1, DCAF8, LCN10, PIK3C2B, CAPN15, TMA7, ABTB1, GSR, TOMM22, NDUFB1, ZNF512B, MLLT1, ARFGAP1, DMPK, TFIP11, PGAP3, WIPI2, SLC25A42, NDUFAB1, RBM25, SUPT5H, MAGOH, TRABD, ERH, UPF1, SZRD1, TPRKB, ZCCHC17, SMURF1, GALT, COX14, ZNF700, VPS39, APRT, BATF3, MAP2K3, NADSYN1, IFITM3, KHSRP, ARID1A, CCNT2, PLA2G6, FUNDC1, HTATIP2, MAP4K1, PARP15, SLC2A11, SMIM15, CPSF4, MED22, ABCA2, SCRIB, PCED1A, THAP5, TIPRL, MAN2B1, ACTR5, CCDC88C, DPY30, ITM2C, TMED2, PRR13, MYD88, SDF2, KAT2A, PELP1, DIP2A, DDX11, FCRL1, B4GALT1, IRF3, FBXL6, HMHB1, TJAP1, POLR2F, SH3BGRL, NOD1, WNK1, ALG8, ATAD3B, PDE6D, PTGES2, LSM1, ATAT1, TCF25, DDX27, LEPROTL1, LMAN1, FNBP4, YKT6, NUP188, ZRANB2, UQCRH, WDR27, ZNF275, SEC22C, ARAF, TTYH3, TMEM154, PDE1B, FBXL14, HDAC5, NDUFS6, DGKZ, GOLGA5, OST4, ARHGAP29, ALKBH3, SCAMP4, HSD17B12, CCDC154, YTHDF1, ANKZF1, PCSK7, UBALD1, HSF1, SRSF10, VPS11, NRBP2, RERE, SLFNL1, CHTF18, EED, CWC27, DOHH, PAN2, TRIM14, MAPKBP1, MAT2A, ZNF598, DGAT1, SGTA, LRRK1, CTNNB1, ATP2A3, TMED6, TBC1D20, RELT, CERK, TCAP, XBP1, MED14, HOOK2, NFATC1, MXRA8, MEA1, C19orf53, SNAPIN, ABHD16A, EIF2B5, ARFGAP2, IZUMO4, SEC61B, DGKD, UNKL, NENF, WDR91, DNPEP, PLEKHM1, LMF2, CREBBP, JMJD8, PLEC, KIAA1143, PLVAP, KIFC2, PIGP, MAU2, YY1AP1, ARHGAP27, SLC23A1, C2CD5, QTGAL, PTPN12, MTUS2, NFAT5, MRPL40, POFUT2, SCAF4, TMEM129, HACL2, PLK1, MBD1, ZNF32, CD19, MRTO4, NKTR, NDUFC1, CPNE3, ABCE1, FOXK1, CD99, CLK3, FAM229A, UXT, HSDL2, CELF1, USP21, USP12, PRR14, SNRPD2, TIMM44, STMN3, MED16, ULK3, USP24, PTBP1, LMBR1L, UBE2L3, FCER1G, PCIF1, TOP1, EIF2AK3, MDM4, ZNF789, USF1, GSE1, TRMT1, INCENP, ATG13, CHMP2A, SFSWAP, UBE2E1, SETD3, AK2, EIF3E, MRPS34, INF2, NUMA1, ELL, NAA16, FRMD8, BTBD2, RAB8A, RBM47, BAHD1, USP19, ARLN, PILRB, MED4, PPP1R14B, SLC75A1, COX6A1, OTUD5, ZNF655, FAR1, DDX50, GSTP1, MRPL43, STK3, COPZ1, SLC35A4, ITFG2, NDUFS5, NHP2, MTOR, SP140L, COA4, UQCRQ, CHCHD10, FAU, DPY19L3, MYL6B, B2M, LPCAT4, CSTB, NUDT5, UBE2G2, TSLIG1, RPP25L, TIMM8B, HNRNPL, SEC11A, PNKP, BTN2A1, STRIP1, AP1G2, UBE2D2, ZNF76, STX4, NNAT, AKNA, CSRP1, OSBPL5, KCTD7, CCDC88B, MAFK, FLYWCH1, IPO11, NDUFS4, ADAM19, HMGXB3, UBXN11, APBB3, PLCG1, TOR3A, SNRPF, HECTD3, C9orf85, ZNF384, LEMD2, LRRC14, KDELR2, ATP2A2, LMF1, PPA1, ZBTB4, ALG5, TMEM175, NUDT22, CMIP, TMEM101, PCNT, NISCH, ZFAND1, ICOSLG, CDK9, TRMU, CASP2, PIGG, ANAPC13, ESPL1, NDUFB8, CCDC93, ZC3H18, POLR2J, ESRRA, GMIP, EZH1, TRAF5, PIK3R5, NAA38, TOB2, DHRS9, STK11, MAPK8, GSK3A, PHC1, UBE2L6, IMMP1L, SREK1, RNF44, RAF1, MZF1, GTF2A2, ATG2B, ERI3, AIF1, MRPL48, SNRPD1, WDFY4, INTS1, NFKB2, CAPRIN1, MAP1S, HAX1, SBNO2, SQSTM1, BAIAP3, BPNT1, NEIL3, TGOLN2, SMARCC2, RASGRP2, PARL, VPS51, HAGHL, CUTA, MDC1, FMNL1, YIPF5, ATN1, FAM221A, CRELD2, CC2D1B, SRF, TOM1L2, ATRAID, DEF8, GTPBP3, ACAP3, RSL1D1, FAM199X, DUSP8, COPS7B, STRADA, NDUFA1, NMI, ING5, CD2BP2, RHOF, PRP4K, MLF2, SYTL1, PHF10, COX6B1, TIAL1, SMAD3, SEC63, TIMMDC1, NAPB, PIGO, ANAPC11, ZNF169, NAT10, AP1S1, NDUFA8, ENO1, SLC9A8, FBXL5, GPC2, PCBD1, PRKCSH, ATP13A1, PKD2, ACBD6, CLDN15, DOT1L, TNK2, TXNDC12, EFHC1, AKT1, PPP1R16B, UBE3B, SEC24C, QRICH1, TET3, MMADHC, ULK1, GBA2, LAP3, MRPL1, INPP5E, LMAN2, RHBDF2, SSR1, IQSEC1, CACYBP, CDC26, CLTA, CPSF3, SETD1A, AP5Z1, TMBIM4, TCERG1, PARK7, KLHDC4, IFT46, LIG1, WDR19, AHSA1, RAB13, EIF3K, AKAP17A, GTF3A, FBXO46, SLC50A1, TBC1D22A, GGA2, ZGPAT, CLCN6, THAP1, FLYWCH2, SRGN, MGST3, PPP3CA, EHMT2, MTHFSD, DDX42, R3HDM2, NELFA, VILL, WDR81, RABEP2, SRP9, YWHAQ, NR2C2, KMT2E, NACC1, CLASRP, PYURF, ARHGAP17, TTLL3, INPP5K, EXOC3, SMG5, ZFYVE21, PRRC2C, NPC1, D2HGDH, SRBD1, MTSS1, FZR1, CNBP, PSME1, MTIF2, HNRNPD, PCGF3, KLC1, MMS19, PPCS, TMCO1, ADPGK, MTCH1, GALNT1, GLRX2, KPNA1, POLR2G, TRMT10C, SLC39A9, EIF4B, WDR37, LXN, ARHGDIA, IKBIP, TRIM41, RAP1GAP2, MAN1A2, DRAP1, RMDN3, SNRNP70, MRPL23, MICALL1, DGKQ, NUTF2, CCDC57, WDR48, PFKL, HMGN3, CHFR, MBD6, NUDT2, TIMELESS, KCTD9, PPP6R1, STX16, PPARD, CCDC167, WDR59, SNRPD3, GAL3ST4, ARRDC2, CNTROB, CD63, DXO, DDX41, MOV10, PPRC1, MRPL18, SFI1, CYTL1, GANAB, MEF2D, GRIK5, LZTS2, RCCD1, LRWD1, ARL5B, SNRPG, DDI2, SS18L1, IMP3, DENND4B, DBF4B, ZBTB26, ANAPC2, ILF3, VAC14, ARMC1, USPL1, ERP44, OGT, GLTP, PSENEN, DVL3, UQCRC2, REST, FAM32A, IDUA, DBI, EEIG1, SERTAD2, CHMP1A, SSR2, ATG16L2, PSMD11, EIF3I, ACSS1, CANX, CTDNEP1, HDAC7, GRAP, MGRN1, NRROS, DENR, FAM76B, DPH7, MRPS28, CPSF6, CD52, SON, TNFRSF14, EBLN2, TBC1D13, TMEM184B, SLC12A9, CLDND1, TCEAL1, ADNP, SIRT3, NABP2, TCEAL3, SLC12A7, GGA3, PRDX6, NOP10, RALGAPB, SDHAF2, MLXIP, UQCRFS1, SORBS3, CLK2, DNM2, LYRM1, PSMD14, POLR2K, GTPBP1, B4GALT7, SREBF2, BCCIP, CXXC1, COX19, POMT1, LCP1, GTF3C6, PRPF8, SLC39A8, COA3, MRPL38, ZNF444, PSME4, KANSL3, PBX2, PTMA, TRAK1, TNFRSF13C, TNKS2, HPS4, SHANK1, PIP5K1C, DNAH1, DAPK3, TMEM258, LZTR1, CTDSP2, PIEZO1, ACOX1, MAN2C1, PSME3, RNF130, EIF6, WDR4, CNPY3, ZNF124, ERCC3, PABPC1L, HDAC6, BRPF3, OSTC, ATXN1L, MAP4, PAX5, RSRC1, EXOC7, CSNK1G2, ASCC2, COX5B, FYRD1, FPGS, DIMT1, ALDOA, TSC2, ARHGDIB, ATG4B, OSTF1, GTPBP6, ZBTB43, RABGGTA, MRPS25, RAB11FIP3, XRCC3, SURF2, DNASE1, FIP1L1, TCEAL8, C20orf96, TSPAN14, METTL5, ARRDC1, DMWD, USP14, BTAF1, CREBZF, SNRPA1, NFATC2, METTL9, TECPR1, PYGL, DNHD1, PPP1R7, GOLGA8B, VPS13A, ORAI3, PACS1, NARF, TFE3, HGS, MED10, SPATA2, GOLGA1, CST7, MVD, ZC3H12D, CORO6, SIRT7, FASTK, EEF1B2, TTC1, EPS15, USP4, ARHGEF17, RASA3, LAMTOR4, ZNF687, AREL1, ZNF529, KGD4, CASC3, MSH5, SCYL1, COX8A, TSTD2, MRPL13, DNAJB2, ZMAT5, ACAA2, DYNC1LI2, MOGS, LY96, NPM1, MTCH2, NLRC5, FASN, TPM2, CALCOCO1, HINT2, ATP6V0E1, GALNT10, EXOSC4, KLF7, TRIM3, NME1, TRAF1, ZBED4, EPG5, EIF5B, ZFYVE27, ZNF706, SDCCAG8, CRTC2, JUP, REC8, HADHA, ARSA, BCL7C, DHX30, ATE1, TBCA, VPS9D1, IMMT, SRSF4, CBFB, NDUFB10, WDFY2, DECR1, WRAP73, GABBR1, ZMIZ2, MRPL24, DYNLRB1, TTC7A, NSA2, ZKSCAN8, DVL1, SCAF1, ZNF385A, MRPL3, GIT1, PLXNA3, NPC2, TUBGCP6, NPEPL1, BRAT1, SNX8, MYL12A, CDC25B, ANKLE2, PNPLA7, GSTO1, MED25, HPS1, SLC17A9, SFPQ, MT1F, ENG, NDUFAF2, ACADVL, SETD4, RBP5, TMEM126A, CHMP1B, OSGEP, HENMT1, HNRNPM, TEX261, DAD1, CDAN1, POLR2L, SIN3B, NDUFB9, RINT1, MRPS31, GSDMB, PPP1R37, ARL5A, TBP, NFU1, DPH1, RPAP1, HSD17B11, CUTC, WDR26, TFPT, BROX, ELMOD3, REEP4, PRDX4, ENO3, PIAS3, PRKAB2, PIN4, DHX8, ANKRD54, GNA12, SH3GL1, LRCH4, ASPSCR1, DENND3, CUL7, PIGC, TATDN2, FCGR2A, CS, MINK1, C1orf159, SPAG5, NBEAL2, DMAP1, TRAPPC3, UBE4B, SNX1, AHCYL2, KMT2D, FAM168A, SIDT2, RABGGTB, MED11, ABCF3, CLEC2D, PTOV1, RAB30, ZNF318, DNAJA4, POGZ, NCOR2, MEGF6, SRP72, CMTR1, ZNF513, CACNB3, LAMP2, NXF1, UBR4, NDUFA13, RAPGEF3, PITPNM2, PRC1, MPC2, FAM193B, NXT1, CARD16, TMCO6, METTL17, CIITA, SUPT6H, ATG2A, AKAP8L, NDUFA2, PRPS2, EP300, TM9SF4, ABHD17A, ATP13A2, NAT9, DHX38, NLRP1, PFDN5, MRPL36, PIK3CD, ELAC2, SNRPB2, VMAC, RBCK1, EBNA1BP2, ESD, NAA20, NDOR1, ATP1A1, LLGL2, KSR1, CCDC90B, TRAF4, IPO13, SUPT4H1, EIF2S1, MGAT4B, ANKRD13D, AHDC1, NRBP1, UVSSA, SH3TC1, PTRHD1, PRCC, PPTC7, VARS2, MRPS30, COG1, CACTIN, PHF21A, CELF2, THOC1, RBM5, COMMD6, TMEM259, DHX37, NACA, RELA, KATNB1, SH2B3, TBCC, SLIRP, AP2S1, TATDN1, SLC35A1, MCM3AP, PIGQ, GPR107, LUC7L3, DDT, WBP1, BRK1, STK40, MIDN, TM4SF1, PTPN23, PTEN, ZAP70, XAB2, SUMO2, E2F4, ANAPC10, UBAP2L, CAPNS1, ZFYVE19, ZNF528, TMEM63A, ZXDC, TIMM9, SMARCA4, ZBTB17, NCLN, POLG, TBC1D10A, ZNF707, IST1, RASSF1, BOLA3, IVD, ZFC3H1, PDE8A, DGCR6L, TSTD1, DPYSL2, PKN2, NECAP1, RNF213, TBC1D31, TMEM14B, LSM3, MEN1, SMG6, UBXN7, IFI27L2, MRPL2, BST2, SRRM2, KCNAB2, HECTD4, WDR55, CABIN1, CEP164, IL11RA, SOD1, LLGL1, ITSN2, ZMAT2, UQCRB, RNF26, CCNK, ZMAT1, IFT27, ZDHHC12, HNRNPC, PIK3AP1, LENG8, CCDC97, SCLT1, TXN, RAB31, ANAPC5, TMEM234, SUGP2, OTUB1, SLC25A44, NOP2, ZNF621, MPG, IGHMBP2, PNPLA6, AKAP8, TMED7, ZNF746, OLA1, ANP32B, NSMF, ANKRD11, SH3GLB2, ARHGAP4, ST13, CUL9, TMEM230, TTC24, SET, CSAD, S100A6, GPATCH8, UBE2M, ANKFY1, TTC31, ARPC3, TICAM1, SP2, NUCKS1, ZC3H3, SLC5A6, CDK11A, GM2A, BAK1, KAT5, SLC30A9, VAMP8, SEC31B, SNRPE, TMEM138, PTAR1, UQCR11, EHBP1L1, STARD3
Column: 12964_2024_1732_MOESM2_ESM.xlsx-AKT2-Unnamed_2

Genes (1048): VPS45, TBXAS1, CCNL2, ZMIZ2, CCDC59, SLC35F2, SERPINB6, RAB11B, SRCAP, IFFO1, ING5, COPS2, KCNAB2, ATG5, ZNF621, CD8A, KMT2D, CD3D, ZBTB33, GBA2, ATF7, ACBD6, LZTS2, CFLAR, TGFB1, WASF2, PPP6R1, SOCS2, TAX1BP1, PHYKPL, TM7SF3, CCDC66, R3HDM2, RBMX, FES, NAE1, WDFY2, OSER1, SH3BP5, KIF20B, PRR5L, ECI2, TIFA, GZMH, SPNS2, ZRANB2, NRROS, DYNLT3, MDC1, ZNF586, EIF2D, DNAJB9, HAUS2, COMT, SETD5, ING1, ACAA1, PIGG, EIF1AD, WRAP73, CIZ1, HECTD3, PRNP, ZBP1, ZNF669, TMED2, ALS2CL, GPR162, CUL4A, GCDH, CIAO1, RAB5A, ZKSCAN8, NCDN, MAVS, CALCOCO1, CTDNEP1, TTLL3, ZNF430, CAPN11, CDIPT, BTG2, PRPF18, C12orf76, CLN3, DENND5A, PYHIN1, BET1L, PAM16, DROSHA, CDIP1, USP1, SLC12A2, P2RY10, JAZF1, MYSM1, MUS81, ULK3, RAI1, HSPA2, ZNF385A, ECH1, G3BP2, TADA2B, CREB3, TSPYL1, HSPA14, GTF3C2, BCL10, CRHBP, STK25, SZT2, IKZF3, GPR18, BCL11B, PRDM8, CNOT3, TOB1, COMMD7, TCTA, IL2RA, CYCS, BUD31, SAMD3, LRFN2, PRAM1, NAT10, STK17A, AP2B1, GOLGA4, SMARCAL1, POLA1, AHCYL1, CHD7, SHANK1, LTBR, GALM, KAT2A, TAF13, HDAC7, SNX22, GCHFR, TJAP1, GHDC, EAPP, PCID2, INPPL1, L3MBTL1, CRAT, ZSCAN30, FAM219B, LUC7L3, NINJ1, TESK1, UGCG, RPS6KA4, ZNF185, ARID1A, ACKR3, KIF5B, SLBP, ARHGEF17, D2HGDH, MOB1A, HGSNAT, RBP5, RAB30, DGKZ, ATP1B1, TWF1, BEST1, ARHGAP27, CRCP, ZNF91, NOC2L, CAMK2G, PNKD, STK17B, SLC35H1, MED16, METTL3, C20orf96, ST6GALNAC4, UBE2G2, SLFN5, ATAT1, TEC, COXFA4, ODC1, ENDOD1, C5orf24, ISCA1, FAH, ANKRD37, SH3BP2, CDK10, ZFP36L2, AKR1C3, SNX25, PGF, DEPTOR, MED24, DNAH1, SAP18, ZDHHC8, LDB1, SPOP, FAM13A, FOCAD, NR4A3, PELP1, ZNF394, ICOS, ALYREF, SYMPK, PTPN1, VILL, CERKL, RAPGEF3, ANP32B, HACL2, TOP3B, GTF2B, PYGM, SYF2, E2F2, HBEGF, CENPT, BRAP, MEN1, KLRF2, SNAPC4, AFAP1L2, UBA7, PCGF5, PRMT2, NAMPT, PARVG, CD33, ZNF33B, TMEM164, ING3, CTLA4, POP7, TTC7A, CAPN15, MN1, INO80B, RBCK1, RBM7, MOB4, GTPBP2, CIITA, WDR59, CLSTN3, IPO13, KLF8, MLLT11, SUB1, MANBAL, VHL, PCBD1, ZNF451, CIC, TAPBPL, MOB1B, LSM14A, INSR, CALN1, ETS1, ZBTB1, ABCB4, MFNG, HNRNPH3, BRD4, SH3YL1, RASGRP2, PLCXD2, ZNF580, NHERF1, MBD1, HTRA2, REXO2, PACS2, COX7B, ZC3H15, CPSF7, PSMC5, EDC3, AP4B1, CDC5L, NEK3, RAB9A, ZFTRAF1, MILR1, ZNF512, NECAP2, ANPEP, FBXO33, STX4, CUL9, CD47, PUS10, RAB7A, RNF125, LZTR1, PDPR, ZMYM6, DENND4B, TIAL1, JOSD1, ALKBH5, NPIPB3, GPRIN3, MMS19, SLC17A9, GPA33, NRXN2, P4HTM, APBB3, STAT5A, TARBP1, ZNF256, SUSD1, CAPZB, KLF7, TRAF5, EXOSC9, SEC31B, MTFR1L, PTPRM, SACM1L, ARHGAP33, SLC75A1, UBE4B, DIAPH1, PXN, TBC1D13, THUMPD1, VPS28, PLXND1, C3orf38, TXN2, PLA2G6, CTNNBIP1, EML4, LHFPL2, AGTPBP1, B4GALT6, ARVCF, TICAM1, SLC25A29, EEF1D, PPP6C, MAPKAPK3, L3MBTL3, PI4KA, MAN2C1, VOPP1, C11orf21, THBS3, GATAD1, FBRSL1, MASTL, YDJC, STK10, PIEZO1, PNPLA6, CLEC9A, IRF5, ZNF622, BLZF1, EPHX1, FAM216A, DHX8, SEC11C, ATP2C1, SKIL, ZC3H3, CLK2, NUAK2, RUNX2, ST18, ARF3, SRSF3, ARRB1, TAB1, PROM1, TRMT10C, ZNF350, AKT3, RIN3, COX6A1, C2orf69, SMG7, PCGF3, ZNF384, TBC1D2B, PPP1R2, GSK3A, MED30, ARFGAP1, MYD88, KANSL2, PDE12, KSR1, NAA40, SNW1, SMC5, GRAMD1A, PRICKLE4, TTC31, LANCL1, SIGIRR, ZBTB48, GANAB, KLC4, EMC7, TNPO2, EFCC1, VAMP4, SNX1, TGFBR2, MIOS, LOX, RNF44, NBEAL2, RFNG, GIMAP6, PLOD3, UBP1, CLCN7, ZNF467, FHOD1, C12orf57, PPM1D, ST3GAL4, RNF168, GSE1, PHC1, IL18, CD99, FUT7, ZMYM3, FAM133B, PLCB2, BTBD6, CSRNP1, VGLL4, PRCC, AP2A2, IL17RC, STT3B, CCDC43, PKD2, CLDN15, DIABLO, ARHGEF2, OTUD1, MOV10, GSTM4, DVL3, YME1L1, SERPINB1, HBS1L, CTNND1, EIF2S3, MAN1B1, S100Z, RWDD1, CXCR4, STK39, PDK3, DDX6, BCS1L, FAM168A, INF2, CD247, BRIX1, ARRDC1, ZNF92, REEP4, CACNB3, UVSSA, RPF1, AAAS, MUC4, SCAMP3, CDKN1B, ATXN2L, DDX24, MSR1, APBB1, FNBP1, RBM27, SGSM3, ACTN1, CD109, MAT2A, ZFAND2B, EXOSC6, TFEC, SKAP1, TBC1D2, RFWD3, FERMT3, PAIP1, ABCA2, FBXO5, DEDD2, NFATC3, CD55, CNST, ERICH1, CELF2, DENND6A, CCR7, SEMA6A, CISH, GALT, PPP1R15A, OCIAD1, PBX3, SDR39U1, GTPBP3, BACH2, NET1, SUCLG2, GFI1, ZNF644, CNP, DLGAP4, MARVELD1, ABCC1, FMNL1, MMGT1, TSC2, PRR14, EPHB6, FASTKD1, FAM111B, ROBO4, ADM, UNC13D, DPAGT1, DNAJB1, PTTG1IP, RAP1GAP2, AGPAT4, COPS7B, PIAS3, OGT, CMTM7, FRA10AC1, BCAS2, RGS1, MOGS, ZNF251, COA5, CAMK2D, AHCYL2, ATP6AP1, SH2D3C, STARD3, WBP1, TENM1, COQ4, CD2, CLP1, RGP1, WDR6, EIF5B, TNFRSF10B, SP3, TARBP2, PFKP, IVD, LCP2, UCKL1, SMARCD1, CFH, EHMT1, BNIP1, KRTCAP2, METAP1, SYNDIG1, MAN1A2, ANXA4, PCBP1, RALGPS2, RNF220, MBD6, SAR1A, SDHC, NHERF2, ARL6IP1, LRRC41, ERCC3, AGAP6, GLTP, ZNF266, ATG16L2, RPN1, NDUFA6, C15orf62, ARHGEF3, ETV6, PDCD6IP, TUBGCP2, INPP5D, ALDH8A1, COMMD3, DDX17, SHANK3, GIT1, CDKAL1, ZNF514, CYYR1, PRDX3, JMJD6, GPATCH3, DDIT3, SIRT3, OSBPL5, PDE8B, RFX5, CAMKK2, ZNF329, TOE1, BAALC, SLC16A1, CEBPZ, PARVB, SORBS3, IRAK3, TRPC4AP, CYB5R3, BCKDK, DAPK1, GINM1, RBKS, WSB1, CCDC57, MAU2, PML, IDH1, SSR4, ZMIZ1, MRPL47, PTPN23, MVB12A, CD200, SS18L1, MECOM, CAMTA2, USP21, PPP2R5C, NPIPB4, NOTCH1, AK3, TAF1C, RFX7, SCARF1, PRX, GRPEL1, OSBPL7, MTA1, RAB37, VAT1, ADAM15, SLC16A5, ZBTB26, TRPV2, TFCP2, PIP5K1C, VIPAS39, ARL6IP5, ODF2L, TAGLN2, DDX39B, RAD9A, SIRT6, SV2A, TMEM43, TEX261, EBP, SCARB2, BEX2, NDEL1, CDKN2AIP, BTBD2, USP3, PPP1CC, SLC45A3, CUL7, SLC48A1, EIF5, MS4A4E, RORA, UCP2, SRSF11, RELL1, ZNF444, COQ10B, TOMM7, GGA3, LRRC59, ZNF707, EXOC3, SNAP47, ZFAND2A, AP1G2, LRP5, PIK3AP1, ENG, CASP2, SYTL1, PPM1F, ZNF791, GNAI3, DMAP1, RAB11FIP4, HPCAL1, NFYC, LRSAM1, PHF21A, DGAT1, ABTB1, FBXW7, SCRN2, BZW1, PTPRJ, KPTN, MAN1A1, DNAJC3, TMEM42, SBDS, ACAP3, NR4A2, BMP1, CASP10, CNDP2, RBBP7, KTI12, ROGDI, TXLNG, HIVEP1, SFXN3, C5orf63, CASP6, NKG7, MGRN1, STK36, MLLT1, RNF113A, PTPRD, NCOA6, CDV3, STK11IP, ERP29, MAPKBP1, SENP5, PNPLA8, TMEM63A, CREB3L4, SCARB1, HNRNPC, DCAF8, APP, RPUSD3, NPEPL1, CD9, ATP8B2, COL23A1, ZNF496, SLC25A30, ACSS2, SDHA, PLEKHA2, SYAP1, GLI4, NHLRC3, BCL2L2, B9D2, MRI1, SMARCA5, STX16, BTN2A2, STIM2, MYO15B, PEX11B, KPNA2, EML3, MGLL, WDTC1, ESRRA, CDC25A, MRPL44, CRELD1, AKTIP, PWWP2B, MMD, NDUFA1, TSPYL2, NCOR2, COASY, MAP3K11, NCSTN, FLNB, FBXL6, MPV17, CPSF1, TIAM1, PARP6, UAP1L1, MAST4, SLC37A3, UBAP2L, RECQL5, ZNF76, BACE1, DIP2A, RMND5A, CHIC2, PYCR2, VMA21, GSTM2, NDUFS2, AGAP2, NLRX1, FOXP1, TRAPPC2L, MICB, MROH6, HNRNPH2, TP53I3, CYTIP, EXOC7, ATN1, PRKAB2, TCN2, RNPEP, URM1, TSPAN32, ATIC, ERAL1, PDE6G, SMAD1, TBC1D9B, GPR183, ALOX5AP, CHCHD2, TBCC, GYS1, CHLSN, EFHC1, LY9, ATP13A1, ITPA, BLTP3B, GNPTAB, ARFIP2, TOMM22, TMEM39B, ELF4, EPC1, CD28, ANAPC5, DHRS1, STON2, POMGNT1, NUDT21, CD83, ASB13, COIL, CSAD, KDM5B, SYNGAP1, SH2B1, DNTT, NCLN, LPCAT4, KAT7, ANKRD50, PCED1A, CRYZL1, SLC8B1, GNAQ, SCN2A, MLF2, NEIL3, LRRC14B, TRIM14, CAMLG, RBM15, C1QTNF4, TM9SF4, GZMM, IFRD1, RNF215, THAP1, VPS36, CD3G, FBXO21, PHF5A, MKNK1, FAM47E, WNT9A, PDCD4, ACCS, PIM2, CORO6, C18orf21, EIF2B4, PTDSS2, PABPN1, DBF4, ZFPM2, GBP4, EMC3, MATR3, POGZ, TBC1D17, JUNB, ACADVL, ZBTB46, PLD3, CSNK1G3, FLYWCH1, PEAK1, MTHFSD, HAUS5, PACS1, SLC27A1, PRRC2A, SLC9A6, PRKACA, DOK1, RTKN, HERPUD1, LENG8, SLC25A22, CPNE1, CD34, NPY, PRPS1, RXRB, ABCD4, NPDC1, AMFR, PCIF1, NELL2, DNAJA2, USB1, IGFBP7, LBH, PIGO, NIPAL2, SRRM2, PGAP3, CTDSP2, CDK7, TMTC4, RER1, SPTY2D1, RASGRP1, TCEA2, POLL, SNRPG, IL1RAP, MLLT3, HMG20B, FAU, CLCN6, PNRC1, MOAP1, NSA2, TXNDC12, SCAMP2, GCC1, SAMD4B, PROSER1, RNF6, TPP1, LYRM1, CLIP1, UBQLN4, NIPAL3, IL18BP, GPR65, ANKZF1, MBOAT7, CDC16, RPAP1, DAP, SUOX, PKIG, APEX1, DNPEP, NAAA, ERMARD, UQCC1, TOM1L2, DALRD3, MAPK12, KIF13A, DNTTIP2, ERLIN1, PRSS57, TRMT13, TTC24, GADD45A, MAST2, ZNF512B, SCCPDH, TPM4, RABL2B, RAB33B, PLXNB2, TMUB2, EPC2, RUFY3, SLC15A3, MRPL54, MZF1, CMTM6, ARHGAP1, QRSL1, CBFA2T3, GPAA1, SCHIP1, SP2, SLC33A2, RNF24, HSH2D, VRK1, BIN1, PTGER2, GOLGA8N, RHOT2, LETMD1, SYS1, CCDC97, GSDMD, ZNF692, ZNF518B, PIK3CG, KLHL3
Column: 12964_2024_1732_MOESM2_ESM.xlsx-AKT3-Table_S14

Paper: PMC11241878 (part 4 of 5)
